Paper: PMC7068643
Source: Rummagene, which extracts columns of genes from supplementary tables. Genes are given as human symbols even where the study used another organism, and not in the table's order.

Column: mmc2.xlsx-STAT3_interactome-Unnamed_2
Caption: Table S4. pSTAT3 Interactome under CIP2A-Sufficient and CIP2A-Deficient Conditions, Related to Figure 5The proteins associated with the interactome are listed together with the data from the MaxQuant results (unique peptides, sequence coverage, intensity, and Andromeda score), representation in the CRAPome, and SAINT analysis
Genes (315): ABCF2, ABLIM1, ACTG1, ACTN1, ACTN4, ACTR2, ACTR3, ADD1, ADD3, AGK, AHNAK, AIMP1, ARGLU1, ARHGAP11A, ARHGAP45, ARHGEF1, ARL6IP4, ARPC1B, ARPC2, ARPC4, ARPC5, ARPC5L, ATAD3A, ATAD3B, ATP5F1A, ATP5F1B, ATP5MF, B2M, CAD, CALM1, CAMK2D, CAPZA1, CAPZA2, CAPZB, CARMIL2, CBFB, CCAR2, CCT2, CCT4, CCT5, CCT6A, CCT7, CCT8, CD3G, CD4, CD48, CD5, CD6, CDK1, CHCHD3, CHMP4B, CLIC1, CLNS1A, CLTC, CORO1A, COXFA4, CSK, DARS1, DBN1, DDB1, DDX1, DDX17, DDX20, DDX21, DDX41, DDX46, DDX5, DDX6, DECR1, DEK, DHX15, DHX30, DHX9, DKC1, DNAJA1, DNAJA2, DNAJC9, DOCK2, DYNC1H1, DYNLL1, EDC4, EEF1D, EEF1G, EEF2, EFHD2, EFR3A, EIF2B3, EIF2B5, EIF3D, EIF4A1, EIF4A3, ELAVL1, ELMO1, EMD, ENO1, EPRS1, ERH, ESYT1, EVL, FBL, FBXW11, FLII, FLNA, FLNB, FLOT1, FMNL1, FTL, FXR1, FYN, GAR1, GCN1, GEMIN2, GEMIN4, GEMIN6, GEMIN7, GIMAP8, GNAI2, GNAI3, GNB1, HADHA, HADHB, HCLS1, HLA-A, HMGB2, HNRNPA0, HNRNPA2B1, HNRNPA3, HNRNPAB, HNRNPD, HNRNPF, HNRNPK, HNRNPL, HNRNPM, HNRNPU, HPX, HSP90AA1, HSP90AB1, HSPD1, IARS1, IDH2, IFI16, IKZF1, IL16, ILF2, ILF3, IMPDH2, IPO7, JAK1, KIF2A, KPNA2, KPNB1, LAPTM5, LARP1, LCK, LCP1, LDHA, LIMA1, LIME1, LMNB1, LRCH1, LRCH3, LRCH4, LRPPRC, LRRFIP2, LSP1, LUZP1, MAP4, MATR3, MCM3, MCM7, MPRIP, MSH6, MTCH2, MYL6B, MYO18A, MYO1B, MYO1F, MYO1G, MYO5A, NAP1L1, NDUFA9, NFATC2, NOP56, NUP93, PABPC1, PABPC4, PABPN1, PALM2AKAP2, PARP1, PCBP1, PCM1, PDHB, PDIA3, PFN1, PGK1, PHGDH, PLEC, PNN, PPIA, PPM1G, PPP1CA, PPP1CB, PPP1CC, PPP1R12A, PPP1R18, PPP1R9B, PPP6C, PPP6R1, PRKAR1A, PRKDC, PRMT5, PRPF19, PRPF40A, PSD4, PSMD2, PTPRC, PUF60, RAB10, RAB8B, RAC2, RACK1, RBM25, RBM39, RCC2, RFLNB, RFTN1, RNF213, RNPS1, RP9, RPA2, RPA3, RPL10A, RPL12, RPL36, RPLP1, RPLP2, RPN1, RPS12, RPS2, RPS28, RPSA, RTCB, RTRAF, RUNX1, RUNX3, RUVBL2, SAMHD1, SAP18, SF3B1, SF3B2, SF3B3, SFXN1, SH3BGRL3, SIPA1, SLC25A10, SLC25A11, SLC25A5, SLC3A2, SLIRP, SMC2, SMC4, SMN1, SNRPF, SNU13, SPECC1L, SPTAN1, SPTBN1, SQOR, SQSTM1, SRSF1, SRSF2, SRSF3, SRSF6, SRSF7, STAT1, STAT3, STRAP, SUB1, SUN2, SVIL, SYNCRIP, TAPBP, TARDBP, TCOF1, TCP1, TECR, TES, TFCP2, TFRC, TMOD2, TMOD3, TMPO, TNFAIP3, TRIM21, TRIM28, TUBA1C, TUBA4A, TUBB, TUFM, U2AF2, UBASH3A, UBTF, UNC45A, UPF1, UQCRC2, UQCRH, VASP, VDAC2, WARS1, XRCC5, XRCC6, YWHAB, YWHAQ, ZAP70, ZC3HAV1

Column: mmc6.xlsx-Sheet1-Supplementary_Table_S8_Related_to_Fig_S4
Caption: Table S8. Ingenuity Pathway Annotation for the Proteins Detected in the pSTAT3 Interactome; Cellular Location and Functional Class Are Assigned, Related to Figures 5 and S4These data are represented in Figure S4
Genes (283): ABCF2, ACTG1, ACTN1, ACTN4, ACTR1A, ACTR2, ACTR3, ADD1, AIMP1, ANXA2, ARGLU1, ARHGAP11A, ARHGAP45, ARHGEF1, ARL6IP4, ARPC1B, ARPC2, ARPC4, ARPC5, ATAD3A, ATAD3B, ATP1A1, ATP2A3, ATP5F1B, ATP5MF, B2M, CALM1, CAMK2D, CAPZA1, CAPZA2, CAPZB, CARMIL2, CBFB, CCT2, CCT5, CCT6A, CCT7, CCT8, CD3G, CD4, CD48, CD5, CD6, CDK1, CHCHD3, CHMP4B, CLNS1A, CLTC, CORO1A, COXFA4, CSK, DARS1, DBN1, DDB1, DDX1, DDX17, DDX20, DDX21, DDX41, DDX5, DDX6, DECR1, DEK, DHX15, DHX30, DHX9, DKC1, DNAJA1, DNAJA2, DNAJC9, DOCK2, DYNLL1, EDC4, EEF1D, EEF1G, EEF2, EFHD2, EIF2B3, EIF2B5, EIF4A1, EIF4A3, ELAVL1, ELMO1, EMD, ENO1, EPRS1, ERH, EVL, FBXW11, FLII, FLNA, FMNL1, FTL, FXR1, FYN, GAR1, GCN1, GEMIN2, GEMIN6, GIMAP8, GNAI2, GNAI3, GNB1, GNB2, HADHB, HCLS1, HLA-A, HNRNPA1, HNRNPA2B1, HNRNPAB, HNRNPD, HNRNPF, HNRNPK, HNRNPM, HNRNPU, HPX, HSP90AA1, HSP90AB1, HSPD1, IARS1, ID1, IDH2, IFI16, IKZF1, IL16, ILF2, ILF3, IMPDH2, IPO7, JAK1, KPNB1, LAPTM5, LARP1, LCK, LCP1, LDHA, LIMA1, LIME1, LMNB1, LRCH1, LRCH3, LRCH4, LRPPRC, LRRFIP2, LSP1, LUZP1, MATR3, MCM3, MCM7, MPRIP, MSH6, MTCH2, MYL1, MYL6B, MYO18A, MYO1B, MYO1F, MYO1G, MYO5A, NAP1L1, NDUFA9, NFATC2, NUP93, PABPC1, PABPC4, PABPN1, PALM2AKAP2, PARP1, PCBP1, PCBP2, PCM1, PDHB, PDIA3, PFN1, PHGDH, PLEC, PNN, PPIA, PPM1G, PPP1CA, PPP1CB, PPP1CC, PPP1R12A, PPP1R18, PPP1R9B, PPP6C, PPP6R1, PRKAR1A, PRKDC, PRPF40A, PSD4, PTPRC, PUF60, RAB10, RAC2, RACK1, RBM25, RBM39, RCC2, RFLNB, RNF213, RNPS1, RPA2, RPA3, RPL10A, RPL12, RPL36, RPLP0, RPLP1, RPLP2, RPN1, RPS12, RPS2, RPSA, RTCB, RTRAF, RUNX1, RUNX3, RUVBL2, SAMHD1, SAP18, SF3B2, SF3B3, SFXN1, SH3BGRL3, SLC25A10, SLC25A11, SLC25A5, SLC25A6, SLC3A2, SMC2, SMC4, SMN1, SNRPF, SNU13, SPECC1L, SPTAN1, SPTBN1, SQOR, SQSTM1, SRSF1, SRSF2, SRSF3, SRSF6, STAT1, STAT3, STRAP, SUN2, SVIL, SYNCRIP, TARDBP, TCOF1, TCP1, TECR, TES, TFCP2, TFRC, TMOD2, TMOD3, TMPO, TNFAIP3, TRIM21, TRIM28, TUBA1C, TUBA4A, TUBB, TUBB4B, TUFM, U2AF2, UBTF, UNC45A, UPF1, UQCRC2, UQCRH, VASP, VDAC2, WARS1, XRCC5, XRCC6, YWHAB, YWHAQ, ZAP70, ZC3HAV1

Column: mmc6.xlsx-Sheet1-Unnamed_2
Genes (280): ABCF2, ACTG1, ACTN1, ACTN4, ACTR1A, ACTR2, ACTR3, ADD1, AIMP1, ANXA2, ARGLU1, ARHGAP11A, ARHGAP45, ARHGEF1, ARL6IP4, ARPC1B, ARPC2, ARPC4, ARPC5, ATAD3A, ATAD3B, ATP1A1, ATP2A3, ATP5F1B, ATP5MF, B2M, CAMK2D, CAPZA1, CAPZA2, CAPZB, CARMIL2, CBFB, CCT2, CCT5, CCT6A, CCT7, CCT8, CD3G, CD4, CD48, CD5, CD6, CDK1, CHCHD3, CHMP4B, CLNS1A, CLTC, CORO1A, COXFA4, CSK, DARS1, DBN1, DDB1, DDX1, DDX17, DDX20, DDX21, DDX41, DDX5, DDX6, DECR1, DEK, DHX15, DHX30, DHX9, DKC1, DNAJA1, DNAJA2, DNAJC9, DOCK2, DYNLL1, EDC4, EEF1D, EEF1G, EEF2, EFHD2, EIF2B3, EIF2B5, EIF4A1, EIF4A3, ELAVL1, ELMO1, EMD, ENO1, EPRS1, ERH, EVL, FBXW11, FLII, FLNA, FMNL1, FTL, FXR1, FYN, GAR1, GCN1, GEMIN2, GEMIN6, GIMAP8, GNAI2, GNAI3, GNB1, GNB2, HADHB, HCLS1, HLA-A, HNRNPA1, HNRNPA2B1, HNRNPAB, HNRNPD, HNRNPF, HNRNPK, HNRNPM, HNRNPU, HPX, HSP90AA1, HSP90AB1, HSPD1, IARS1, IDH2, IFI16, IKZF1, IL16, ILF2, ILF3, IMPDH2, IPO7, JAK1, KPNB1, LAPTM5, LARP1, LCK, LCP1, LDHA, LIMA1, LIME1, LMNB1, LRCH1, LRCH3, LRCH4, LRPPRC, LRRFIP2, LSP1, LUZP1, MATR3, MCM3, MCM7, MPRIP, MSH6, MTCH2, MYL1, MYL6B, MYO18A, MYO1B, MYO1F, MYO1G, MYO5A, NAP1L1, NDUFA9, NFATC2, NUP93, PABPC1, PABPC4, PABPN1, PALM2AKAP2, PARP1, PCBP1, PCBP2, PCM1, PDHB, PDIA3, PFN1, PHGDH, PLEC, PNN, PPIA, PPM1G, PPP1CA, PPP1CB, PPP1CC, PPP1R12A, PPP1R18, PPP1R9B, PPP6C, PPP6R1, PRKAR1A, PRKDC, PRPF40A, PSD4, PTPRC, PUF60, RAB10, RAC2, RACK1, RBM25, RBM39, RCC2, RFLNB, RNF213, RNPS1, RPA2, RPA3, RPL10A, RPL12, RPL36, RPLP0, RPLP1, RPLP2, RPN1, RPS12, RPS2, RPSA, RTCB, RTRAF, RUNX1, RUNX3, RUVBL2, SAMHD1, SAP18, SF3B2, SF3B3, SFXN1, SH3BGRL3, SLC25A10, SLC25A11, SLC25A5, SLC25A6, SLC3A2, SMC2, SMC4, SNRPF, SNU13, SPECC1L, SPTAN1, SPTBN1, SQOR, SQSTM1, SRSF1, SRSF2, SRSF3, SRSF6, STAT1, STAT3, STRAP, SUN2, SVIL, SYNCRIP, TARDBP, TCOF1, TCP1, TECR, TES, TFCP2, TFRC, TMOD2, TMOD3, TMPO, TNFAIP3, TRIM21, TRIM28, TUBA1C, TUBA4A, TUBB, TUBB4B, TUFM, U2AF2, UBTF, UNC45A, UPF1, UQCRC2, UQCRH, VASP, VDAC2, WARS1, XRCC5, XRCC6, YWHAB, YWHAQ, ZAP70, ZC3HAV1

Column: mmc5.xlsx-Sheet1-Unnamed_2
Caption: Table S7. Nodes and Their Associated Proteins Depicted in Figure 5, Related to Figure 5
Genes (300): ABLIM1, ACTG1, ACTN1, ACTN4, ACTR1A, ACTR2, ACTR3, ADD1, ADD3, AGK, AHNAK, AIMP1, ANXA2, ARGLU1, ARHGAP11A, ARHGAP45, ARHGEF1, ARPC1B, ARPC2, ARPC4, ARPC5, ARPC5L, ATAD3A, ATP1A1, ATP5F1A, ATP5F1B, ATP5MF, B2M, CAD, CALM1, CAMK2D, CAPZA1, CAPZA2, CAPZB, CBFB, CCT2, CCT4, CCT5, CCT6A, CCT7, CCT8, CD3G, CD4, CD48, CD5, CD6, CDK1, CHCHD3, CLIC1, CLNS1A, CLTC, CORO1A, COXFA4, CSK, DARS1, DBN1, DDB1, DDX1, DDX17, DDX20, DDX21, DDX41, DDX46, DDX5, DDX6, DECR1, DEK, DHX15, DHX9, DKC1, DNAJA1, DNAJA2, DNAJC9, DOCK2, DYNC1H1, DYNLL1, EDC4, EEF1D, EEF1G, EEF2, EFHD2, EIF2B3, EIF2B5, EIF3C, EIF3D, EIF4A1, EIF4A3, ELAVL1, ELMO1, EMD, ENO1, EPRS1, ERH, EVL, FBL, FBXW11, FLII, FLNA, FLNB, FLOT1, FMNL1, FTL, FXR1, FYN, GAR1, GCN1, GEMIN2, GEMIN4, GEMIN6, GEMIN7, GNAI2, GNAI3, GNB1, GNB2, HADHA, HADHB, HCLS1, HLA-A, HMGB2, HNRNPA0, HNRNPA1, HNRNPA2B1, HNRNPA3, HNRNPAB, HNRNPD, HNRNPF, HNRNPK, HNRNPL, HNRNPM, HNRNPU, HSP90AA1, HSP90AB1, HSPD1, IARS1, IDH2, IFI16, IKZF1, IL16, ILF2, ILF3, IMPDH2, IPO7, JAK1, KIF2A, KPNA2, KPNB1, LAPTM5, LARP1, LCK, LCP1, LDHA, LMNB1, LRCH1, LRCH3, LRCH4, LRPPRC, LRRFIP2, LSP1, MAP4, MATR3, MBNL1, MCM3, MCM7, MPRIP, MSH6, MTCH2, MYL1, MYL6B, MYO18A, MYO1F, MYO5A, NAP1L1, NDUFA9, NFATC2, NOP56, NUP93, PABPC1, PABPC4, PABPN1, PALM2AKAP2, PARP1, PCBP1, PCBP2, PCM1, PDHB, PDIA3, PFN1, PGK1, PHGDH, PLEC, PNN, PPIA, PPM1G, PPP1CA, PPP1CB, PPP1CC, PPP1R12A, PPP1R18, PPP1R9B, PPP6C, PPP6R1, PRKAR1A, PRKDC, PRMT5, PRPF19, PRPF40A, PSMD2, PTPRC, PUF60, RAB10, RAB8B, RAC2, RACK1, RAP1B, RBM25, RBM39, RCC2, RFLNB, RNF213, RNPS1, RPA2, RPA3, RPL10A, RPL12, RPL36, RPLP0, RPLP1, RPLP2, RPN1, RPS12, RPS2, RPS28, RPSA, RTCB, RTRAF, RUNX1, RUNX3, RUVBL2, SAMHD1, SAP18, SF3B1, SF3B2, SF3B3, SIPA1, SLC25A11, SLC25A5, SLC25A6, SLC3A2, SLIRP, SMC2, SMC4, SMN1, SNRPF, SNU13, SPTAN1, SPTBN1, SQSTM1, SRSF1, SRSF2, SRSF3, SRSF6, SRSF7, STAT1, STAT3, STRAP, SUN2, SVIL, SYNCRIP, TAPBP, TARDBP, TCP1, TECR, TES, TFRC, TMOD2, TMOD3, TMPO, TRIM21, TRIM28, TUBA1C, TUBA4A, TUBB, TUBB4B, TUFM, U2AF2, UBASH3A, UBTF, UNC45A, UPF1, UQCRC2, UQCRH, VASP, VDAC2, WARS1, XRCC5, XRCC6, YWHAB, YWHAQ, ZAP70, ZC3HAV1
